Paper: PMC6221946
Gene lists read by software from the paper's tables and supplementary files (Rummagene). Names were converted to human gene symbols, whatever the organism studied; row order is not kept.

Column: v1.xml-Table_2-GeneSymbol
Genes (25): ALDH7A1, DLST, ECHDC3, COMTD1, MRPL2, MRPL4, MRPS30, ALDH6A1, PDPR, ACAD9, ALDH2, BCKDK, ABHD11, NDUFB2, FASTKD4, MIX23, MPC1, ACSS1, BCKDHB, OXCT1, FDXR, HIGD1A, MTIF2, MRPL18, MIEF2

Column: v1.xml-Table_2-GeneSymbol_1
Genes (25): RDH13, ALDH4A1, NDUFB8, DMAC2L, NDUFS1, SLC25A42, LRPPRC, CKMT2, FXN, MRPL45, TIMM44, TIMM8A, PDHA1, DHTKD1, CYB5R1, COQ9, SLC16A1, IDH3G, LDHD, MTX1, HADH, ACOT9, NDUFB6, ALDH5A1, MRPS18B

Column: v1.xml-Table_2-GeneSymbol_2
Genes (23): ECHS1, MRPL28, CNP, APOOL, TMEM70, PKM, GPX4, IVD, COX17, CASQ1, HK1, CAT, SCO2, TIMM21, SDHB, ME2, AGMAT, IDH3A, CISD3, AK2, CDS2, CYC1, PARK7

Column: v1.xml-Table_3-GeneSymbol
Genes (14): HSPA5, PDK2, CANX, NDUFB5, NDUFA5, TIMM50, PHB1, NDUFB6, MRPL39, MRPL21, NDUFB2, ALDH6A1, ACSF2, PGAM5

Column: v1.xml-Table_3-GeneSymbol_1
Genes (13): ALDH2, PDP1, LAP3, CYC1, ATP5F1B, SUCLG2, ATP5PF, ALDH3A2, ACOT9, MAOA, ETFB, PRDX3, ALDH4A1

Column: v1.xml-Table_3-GeneSymbol_2
Genes (13): HIBCH, CS, ACADM, ACSL1, CRAT, TMLHE, HDHD5, PITRM1, ATP5PB, TRAP1, SLC25A20, MT-ND5, GATM
